Paper: PMC4049543
Gene lists read by software from the paper's tables and supplementary files (Rummagene). Names were converted to human gene symbols, whatever the organism studied; row order is not kept.

Column: v1.xml-Table_1-P450_form; v1.xml-Table_2-P450_form; v1.xml-Table_3-P450_form
Genes (5): CYP1A1 CYP1A2 CYP2B6 CYP2E1 CYP3A4
